Paper: PMC9543880
Gene lists read by software from the paper's tables and supplementary files (Rummagene). Names were converted to human gene symbols, whatever the organism studied; row order is not kept.

Column: pgen.1010430.s007.xlsx-Data-Essentials
Caption: queried all known Drosophila CDG orthologs and a CDG genetic panel [27,28] (145 genes, **S2 Table**)  Comparison of fly orthologs of human CDG genes to survival screen candidate genes.The first tab includes the full list of human CDGs derived from The Essentials of Glycobiology and Invitae panel, the derived fly orthologs via their DIOPT score, a finalized list removing duplicate orthologs alongside their lfc value from the survival screen, and finally the overrepresentation test analysis performed. The second tab includes human CDGs for which no fly ortholog was found at a DIOPT score of <5.(XLSX)  Click here for additional data file
Genes (132): ALG1, ALG11, ALG12, ALG13, ALG14, ALG2, ALG3, ALG6, ALG8, ALG9, ATP6AP1, ATP6AP2, ATP6V0A2, ATP6V1A, ATP6V1E1, B3GALNT2, B3GALT6, B3GAT3, B3GLCT, B4GALNT1, B4GALT1, B4GALT7, B4GAT1, C1GALT1C1, CHST14, CHST3, CHST6, COG1, COG2, COG4, COG5, COG6, COG7, COG8, CRPPA, CSGALNACT1, DDOST, DHDDS, DOLK, DPAGT1, DPM1, DPM2, DPM3, DSE, EOGT, EXT1, EXT2, EXTL3, FKRP, FKTN, FUT8, G6PC3, GALNT3, GANAB, GFPT1, GMPPA, GMPPB, GNE, GNPTAB, GPAA1, JAGN1, LARGE1, LFNG, MAGT1, MAN1B1, MGAT2, MOGS, MPDU1, MPI, NANS, NGLY1, OGT, PAPSS2, PGAP1, PGAP2, PGAP3, PGM1, PGM3, PIGA, PIGC, PIGG, PIGH, PIGL, PIGM, PIGN, PIGO, PIGP, PIGQ, PIGT, PIGV, PIGW, PIGY, PMM2, POFUT1, POGLUT1, POMGNT1, POMGNT2, POMK, POMT1, POMT2, PRKCSH, RFT1, RXYLT1, SEC23A, SEC23B, SEC63, SLC10A7, SLC26A2, SLC35A1, SLC35A2, SLC35A3, SLC35C1, SLC35D1, SLC37A4, SLC39A8, SRD5A3, SSR3, SSR4, ST3GAL3, ST3GAL5, STT3A, STT3B, TMEM165, TRAPPC11, TRAPPC12, TRAPPC6B, TRIP11, TUSC3, VMA12, VMA22, XYLT1, XYLT2

Column: pgen.1010430.s007.xlsx-Data-Invitae_panel
Genes (154): A4GALT, ALG1, ALG11, ALG12, ALG13, ALG14, ALG2, ALG3, ALG6, ALG8, ALG9, ARCN1, ATP6AP1, ATP6AP2, ATP6V0A2, ATP6V1A, ATP6V1E1, B3GALNT2, B3GALT6, B3GAT3, B3GLCT, B4GALNT1, B4GALT1, B4GALT7, B4GAT1, C1GALT1C1, CAD, CANT1, CHST14, CHST3, CHST6, CHSY1, COG1, COG2, COG4, COG5, COG6, COG7, COG8, COPA, COPB2, CRPPA, CSGALNACT1, DDOST, DHDDS, DOLK, DPAGT1, DPM1, DPM2, DPM3, DSE, EOGT, EXT1, EXT2, EXTL3, FCSK, FKRP, FKTN, FUT8, G6PC3, GALNT3, GANAB, GFPT1, GMPPA, GMPPB, GNE, GNPTAB, GORAB, GOSR2, GPAA1, JAGN1, LARGE1, LFNG, MAGT1, MAN1B1, MGAT2, MOGS, MPDU1, MPI, NANS, NGLY1, NUS1, OGT, PAPSS2, PGAP1, PGAP2, PGAP3, PGM1, PGM3, PIGA, PIGB, PIGC, PIGG, PIGL, PIGM, PIGN, PIGO, PIGP, PIGQ, PIGT, PIGU, PIGV, PIGW, PIGY, PMM2, POFUT1, POGLUT1, POMGNT1, POMGNT2, POMK, POMT1, POMT2, PRKCSH, RFT1, RPN2, RXYLT1, SAR1B, SEC23A, SEC23B, SEC24D, SEC63, SLC10A7, SLC26A2, SLC35A1, SLC35A2, SLC35A3, SLC35C1, SLC35D1, SLC37A4, SLC39A8, SLC9A7, SRD5A3, SSR3, SSR4, ST3GAL3, ST3GAL5, STT3A, STT3B, TGDS, TMEM165, TRAK1, TRAPPC11, TRAPPC12, TRAPPC2, TRAPPC6B, TRAPPC9, TRIP11, TUSC3, VMA12, VMA21, VMA22, VPS13B, XYLT1, XYLT2

Column: pgen.1010430.s007.xlsx-Data-Combined_lists
Genes (155): A4GALT, ALG1, ALG11, ALG12, ALG13, ALG14, ALG2, ALG3, ALG6, ALG8, ALG9, ARCN1, ATP6AP1, ATP6AP2, ATP6V0A2, ATP6V1A, ATP6V1E1, B3GALNT2, B3GALT6, B3GAT3, B3GLCT, B4GALNT1, B4GALT1, B4GALT7, B4GAT1, C1GALT1C1, CAD, CANT1, CHST14, CHST3, CHST6, CHSY1, COG1, COG2, COG4, COG5, COG6, COG7, COG8, COPA, COPB2, CRPPA, CSGALNACT1, DDOST, DHDDS, DOLK, DPAGT1, DPM1, DPM2, DPM3, DSE, EOGT, EXT1, EXT2, EXTL3, FCSK, FKRP, FKTN, FUT8, G6PC3, GALNT3, GANAB, GFPT1, GMPPA, GMPPB, GNE, GNPTAB, GORAB, GOSR2, GPAA1, JAGN1, LARGE1, LFNG, MAGT1, MAN1B1, MGAT2, MOGS, MPDU1, MPI, NANS, NGLY1, NUS1, OGT, PAPSS2, PGAP1, PGAP2, PGAP3, PGM1, PGM3, PIGA, PIGB, PIGC, PIGG, PIGH, PIGL, PIGM, PIGN, PIGO, PIGP, PIGQ, PIGT, PIGU, PIGV, PIGW, PIGY, PMM2, POFUT1, POGLUT1, POMGNT1, POMGNT2, POMK, POMT1, POMT2, PRKCSH, RFT1, RPN2, RXYLT1, SAR1B, SEC23A, SEC23B, SEC24D, SEC63, SLC10A7, SLC26A2, SLC35A1, SLC35A2, SLC35A3, SLC35C1, SLC35D1, SLC37A4, SLC39A8, SLC9A7, SRD5A3, SSR3, SSR4, ST3GAL3, ST3GAL5, STT3A, STT3B, TGDS, TMEM165, TRAK1, TRAPPC11, TRAPPC12, TRAPPC2, TRAPPC6B, TRAPPC9, TRIP11, TUSC3, VMA12, VMA21, VMA22, VPS13B, XYLT1, XYLT2

Column: pgen.1010430.s007.xlsx-Data-Human_Symbol
Genes (132): A4GALT, ALG1, ALG11, ALG12, ALG13, ALG14, ALG2, ALG3, ALG6, ALG8, ALG9, ARCN1, ATP6AP1, ATP6AP2, ATP6V0A2, ATP6V1A, ATP6V1E1, B3GALT6, B3GAT3, B3GLCT, B4GALT1, B4GALT7, B4GAT1, CAD, CANT1, CHST3, CHST6, CHSY1, COG1, COG2, COG4, COG5, COG6, COG7, COG8, COPA, COPB2, CSGALNACT1, DDOST, DHDDS, DOLK, DPAGT1, DPM1, DPM3, EOGT, EXT1, EXT2, EXTL3, FKRP, FUT8, G6PC3, GANAB, GFPT1, GMPPA, GMPPB, GNPTAB, GORAB, GOSR2, GPAA1, JAGN1, LFNG, MAGT1, MAN1B1, MGAT2, MOGS, MPDU1, MPI, NANS, NGLY1, NUS1, OGT, PAPSS2, PGAP1, PGAP2, PGAP3, PGM1, PGM3, PIGA, PIGB, PIGC, PIGG, PIGH, PIGL, PIGM, PIGN, PIGO, PIGP, PIGQ, PIGT, PIGU, PIGV, PIGW, PMM2, POFUT1, POGLUT1, POMT1, POMT2, PRKCSH, RFT1, RPN2, SAR1B, SEC23A, SEC23B, SEC24D, SEC63, SLC26A2, SLC35A2, SLC35A3, SLC35C1, SLC35D1, SLC39A8, SLC9A7, SRD5A3, SSR3, SSR4, STT3A, STT3B, TMEM165, TRAK1, TRAPPC11, TRAPPC12, TRAPPC2, TRAPPC6B, TRAPPC9, TRIP11, TUSC3, VMA12, VMA21, VMA22, VPS13B, XYLT1, XYLT2

Column: pgen.1010430.s007.xlsx-Genes_5_DIOPT_or_no_ortholog-Human_Ortholog
Genes (41): ATP6AP1, B3GALNT2, B3GAT3, B4GALNT1, B4GALT1, C1GALT1C1, CHST14, CRPPA, DPM2, DSE, FCSK, FKTN, GALNT3, GMPPA, GMPPB, GNE, LARGE1, MAN1B1, PIGG, PIGO, PIGY, POMGNT1, POMGNT2, POMK, POMT1, POMT2, RXYLT1, SEC24D, SLC10A7, SLC26A2, SLC35A1, SLC37A4, SLC39A8, SLC9A7, ST3GAL3, ST3GAL5, TGDS, VMA12, VMA21, VMA22, VPS13B

Column: pgen.1010430.s012.xlsx-RNAi_in_DPAGT1_and_ER_Models-Unnamed_2
Caption: RNAi [38]. However, GMR driving DPAGT1 RNAi surprisingly slightly increased overall eye size (+3.9%, **S7 Table**)  List of all primary candidate gene in vivo RNAi results.Quantitative results of all RNAi cross replicates to both the DPAGT1 and ER stress model are listed here. This table includes information on the Drosophila gene (name and FBgn number), closest human ortholog, the reasoning on why the gene was tested (GO category, validation, relation to Dpm1, etc.), if the gene was a hit in one or both screens, the specific RNAi stock used in each cross, as well as the related pathway function. % change in eye size, confidence interval (derived from the standard deviation of change and listed N), as well as the Student’s t test p-value are indicated for each replicate.(XLSX)  Click here for additional data file
Genes (21): ALG12, ALG3, ALG9, DPM1, DPM2, DPY19L1, GFPT2, GNPDA2, MPDU1, MPI, PFKFB1, PFKM, PIGA, PIGB, PIGC, PIGM, PIGV, PMM2, POMT1, POMT2, SEL1L
